Paper: PMC12229537
Gene lists read by software from the paper's tables and supplementary files (Rummagene). Names were converted to human gene symbols, whatever the organism studied; row order is not kept.

Column: 41598_2025_5191_MOESM1_ESM.pdf-4-Target_name
Genes (48): SAMHD1 HLA-DPB1 C1QC H1-3 HLA-B IL2RB CD53 EVI2B CTSS HLA-E HLA-DQB1 C1QB HLA-DQA1 RAC2 TGFB1 IGLL5 PTPRC H3C2 ITGAL LIMD2 B2M LYZ GIMAP4 HLA-F CORO1A H3C7 HLA-DPA1 ZNF385A NCOR2 CD4 ARHGDIB AKNA VIM ARPC1B TMSB10 CCL19 CD247 LSP1 CXCL9 HLA-DRA TMSB4X PTPRCAP CD74 C1S LCP1 HLA-DRB1 CYBB LAPTM5

Column: 41598_2025_5191_MOESM1_ESM.pdf-5-PLAAT4
Genes (56): LGALS1 MPEG1 H4C12 FCN1 CCL5 RPS19 H2AC11 ITGB2 TYMP PLEKHO1 FCER1G TYROBP HLA-A CD2 WIPF1 CD48 H3C11 STAT1 HCST CD8A FYB1 HCLS1 CTSZ TUBB TAPBP ANXA2 LCP2 EMB SMAP2 C1R UBD HLA-C CD3E SH3BGRL3 FGD2 RPL28 GMFG H4C6 DOCK2 GPR132 RPL27A NCKAP1L NKG7 IL18BP FLNA H3C10 RPS2 HLA-DMA IFITM1 H2AC14 TIMP1 H1-5 ITGA4 ADGRE5 ADCY7 PTPN6

Column: 41598_2025_5191_MOESM1_ESM.pdf-6-FXYD5
Genes (56): RPL10A WAS RPS8 PIK3CD ACTA2 IRF1 TRIM22 GIMAP7 FGL2 RESF1 FERMT3 COL3A1 NCF1 RPS12 HLA-DOA HLA-DMB RPS27 MYO1F BIRC3 H3C13 IL7R BIN2 ARHGEF1 RNF213 CD37 PSMB8 LTB RPS27A CD44 CD68 RPL13 DOCK8 TAP2 H3C3 C16orf54 SRGN H4C15 CNN2 GBP2 SELL IFI16 RPLP0 FCMR RPS5 GNAI2 SPIB GPR174 INPP5D RPL18A TNFAIP2 ARL6IP5 S100A11 VSIR GBP5 RPL30 H2BC12L

Column: 41598_2025_5191_MOESM1_ESM.pdf-7-RPS13
Genes (56): PLEK IL2RG RPS18 SASH3 RPL15 MSN PARP8 SLA TGM2 RPS14 KLRG1 PPP1R18 TCIRG1 SIPA1 TCF7 RPS9 RPS15A H3C4 SNX20 CCND2 RPL32 CLEC10A STK17B COL1A1 PRKCB ARHGAP25 KLRB1 RPS11 JAK3 LST1 TUBA1C IKZF1 TMC8 IFITM3 BTN3A1 JAML RPL27 TPM4 RPL36A ZYX UBE2L6 C1QA RPL38 RPL18 RPS3 ANKRD44 RPLP2 DEF6 IFI30 RPL4 FBLN1 H2BC9 MARCKSL1 H2AC17 FKBP1A RPLP1

Column: 41598_2025_5191_MOESM1_ESM.pdf-8-RPS21
Genes (44): CSK RPL11 PLCB2 LILRB4 STK10 PSME2 GZMK PFN1 RASSF2 PABPC1 CLEC7A COL6A3 MAN2B1 CST3 IL27RA MGP CRIP1 PPP1CA RPL35 APOL3 BST2 H2AC19 FYN CIITA RPS29 SEPTIN9 ANXA6 DOCK10 TLN1 SPI1 TRAT1 FMNL1 RCSD1 PSMB10 CAP1 UBA52 RPL39 GLIPR2 SCO2 AP1S2 ACTN1 H2AC12 EVL RPL13A

Column: 41598_2025_5191_MOESM1_ESM.pdf-9-Target_name
Genes (8): GBP5 UCP2 UBE2L6 NFKBIA LTB STAT1 PSME2 GZMK

Column: 41598_2025_5191_MOESM1_ESM.pdf-10-CTSW
Genes (20): CCL4L2 CCL3 TXNIP XCL2 RHOB BRD2 CDKN2D YPEL3 RPS4Y1 RGCC CALR CD74 CCL4 HLA-DQA2 CX3CR1 METRNL GIMAP7 TUBB4B IFNG GADD45B

Column: 41598_2025_5191_MOESM1_ESM.pdf-11-Target_name
Genes (24): RPS4Y1 IFITM3 CD8B NCOR2 PSMB9 CCDC167 CD8A ZNF683 COTL1 UBE2L6 FCRL6 RPS26 STAT1 GZMK XAF1 ARPC1B IFITM2 CD27 PSME2 TIGIT DDX3Y LTB KLRC2 HLA-DQA1

Column: 41598_2025_5191_MOESM1_ESM.pdf-12-IFITM1
Genes (51): KLF2 PFN1 ANXA11 TAGLN2 RAC2 ACTB USP9Y HLA-A SAMHD1 UTY ORAI1 BST2 ISG20 PLEK IL7R THEMIS PTGER2 NUCB2 DUSP2 YBX3 WDR1 TCF7 UCP2 PFKP PRDX2 CRIP1 COL6A2 TRADD CD160 S100A11 ANXA2 RHOH GSTM1 HLA-F SELENOH ANAPC16 PECAM1 IL32 TNFAIP8 PYCARD PLAAT4 PTGDR CKLF NPC2 FYB1 HLA-DQB1 FLT3LG IRF1 TMBIM6 GBP5 NHERF1

Column: 41598_2025_5191_MOESM1_ESM.pdf-13-CMC1
Genes (54): LDHA TUBB4B SMAD7 EIF2S3 GLIPR1 PARP9 CSNK1D PSMB10 OXNAD1 DDX3X SLC2A3 CST3 RGS1 LEPROTL1 HOPX INPP4B ID2 JMJD6 RIOK3 TSEN54 CORO1A STK17A MTFP1 NLRC5 IL18RAP SEC14L1 GLRX AGTRAP DUSP10 RNF166 PIK3R1 GZMH SPON2 VPS37B BRD7 NDUFAF3 PIP4K2A RASGRP1 RORA NSG1 NR1D2 APBA2 SARAF ATP6V1G1 IDI1 RALGAPA1 H1-10 NR4A2 HLA-DRA PLEKHF1 ARL4C MT-ND4L HSD17B11 SMAGP

Column: 41598_2025_5191_MOESM1_ESM.pdf-14-DDIT4
Genes (52): TNFAIP3 CISH GNLY SELL AUTS2 FOSL2 CREM HLA-DQA2 SH2D2A SLA2 KIR3DL2 CD55 ID1 RBM38 ZNF331 GADD45B PDE4D CEBPD TNFRSF1B CD5 KLRC1 SYAP1 DNAJB6 MT2A DSTN BHLHE40 YPEL3 RGS2 MAP3K8 RPS4X GTF3C1 EIF1AX SPOCK2 FTH1 ERAP2 SYNGR1 IFNGR1 MAFF ARID5A PTS IER5L RAB5IF SRSF3 LITAF AREG HPGD ENC1 SATB1 ZBTB44 CNOT2 RPS10 SLC7A5

Column: 41598_2025_5191_MOESM1_ESM.pdf-15-CD247
Genes (8): HLA-C FCGR3A HLA-DRB5 CCL4L2 METRNL GZMB FGFBP2 MYOM2
